Source: Rummagene, which extracts columns of genes from supplementary tables. Genes are given as human symbols even where the study used another organism, and not in the table's order.

Genes (36): MSLN, CLSTN1, COL8A1, COL5A1, GOLGA2, ENG, GJC1, ARF6, ITGB3, IGSF8, GJA1, LAMP2, NPTN, GPC4, GPC1, IGF1R, NECTIN2, HSPG2, PTK2, SRC, TLN1, GAPDH, COL18A1, DAG1, ITGAV, FN1, LAMA5, ITGA3, SDCBP, HDAC1, ACTB, TSG101, SDC4, CD81, CD47, FERMT2
Column: JEV2-14-e70133-s001.pdf-0-Unnamed_0

Genes (5): ENG, ITGB3, VCAM1, GJA1, NECTIN2
Column: JEV2-14-e70133-s001.pdf-5-Unnamed_4

Paper: PMC12365386
